Source: Rummagene, which extracts columns of genes from supplementary tables. Genes are given as human symbols even where the study used another organism, and not in the table's order.

Genes (9): SP6, SP3, SP7, SP5, SP9, SP2, SP1, SP8, SP4
Column: mmc1.docx-0-Number

Paper: PMC12017853
